Paper: PMC9843897
Source: Rummagene, which extracts columns of genes from supplementary tables. Genes are given as human symbols even where the study used another organism, and not in the table's order.

Column: 12864_2023_9111_MOESM1_ESM.xlsx-S2_Table-Table_S2_Normalized_expression_levels_of_shared_409_DEGs_in_liver_samples_of_both_panda_species
Caption: was sequenced using Illumina HiSeq2000. Sequencing generated 57.5G clean data for giant panda samples, 6**1**  Additional file 1: Table S1. Description of the 49 RNA-seq libraries for eight mammals used in this study including giant and red pandas. Table S2. Normalized expression levels of shared 409 DEGs in liver samples of both panda species. Table S3. Normalized expression levels of shared 125 DEGs in pancreas samples of both panda species. Table S4. Significantly enriched GO categories for shared down-regulated DEGs in liver samples of both panda species. Table S5. Significantly enriched KEGG pathways for shared down-regulated DEGs in liver samples of both panda species. Table S6. Significantly enriched GO categories for shared up-regulated DEGs in liver samples of both panda species. Table S7. Significantly enriched KEGG pathways for shared up-regulated DEGs in liver samples of both panda species. Table S8. Significantly enriched GO categories for shared down-regulated DEGs in pancreas samples of both panda species. Table S9. Significantly enriched KEGG pathways for shared down-regulated DEGs in pancreas samples of both panda species. Table S10. Significantly enriched GO categories for shared up-regulated DEGs in pancreas samples of both panda species. Table S11. Significantly enriched KEGG pathways for shared up-regulated DEGs in pancreas samples of both panda species. Table S12. Transcription factors of shared down-regulated DEGs in both panda species. Table S13. Putative NR3C1 and promoter of AASS binding sites, identified by JASPAR. Table S14. RLU radio of firefly luciferase and renilla luciferase in five repeated experiments. Table S15. Shared up-regulated DEGs associated with carbohydrate metabolism and energy production in liver and pancreas of both panda species. The detailed information on gene function, involved pathways and annotations are from GeneCards databases (https://www.genecards.org/). Table S16. Shared down-regulated DEGs related to lysine degradation in liver of both panda species. The detailed information on gene function, involved pathways and annotations are from GeneCards databases (https://www.genecards.org/). Table S17. Shared down-regulated DEGs associated with lipid metabolism in liver and pancreas of both panda species. The detailed information on gene function, involved pathways and annotations are from GeneCards databases (https://www.genecards.org/). Table S18. The samples that used to do RT-qPCR. Table S19. The primer of RT-qPCR. Table S20. Relative expression levels of each gene verified by RT-qPCR
Genes (392): GNL3L, MYO1A, KCNE4, MALT1, HIRIP3, MTX3, CNOT6L, RNF213, LCORL, KDM3B, STXBP2, GRAMD1A, AKAP10, TASOR2, FMNL1, CCDC163, TMEM143, MZB1, FBXO21, MED12, SMAD4, SHC2, PCSK4, DENND1B, HIBCH, DNAJC12, PDCD4, ACBD6, VPS13D, MED10, STRN, MFNG, DCUN1D3, GAN, SKIC3, RBM42, SHMT2, TERF1, ZNF800, AP1M2, DOK3, MED14, NAA20, CLCN3, NCOA3, UBXN6, MBD5, CNN2, RASGRP4, RFX3, MRPL21, PLEKHB2, TBCCD1, ATE1, UTP20, ZFC3H1, SERPINE2, S100A16, METTL8, DYNC1LI1, DCAF17, RILPL2, ZNF652, GBF1, FGFR1OP2, SGTB, HSCB, AQR, UNC13D, EYA3, AASS, RPP30, HNRNPM, JMJD4, ADCY9, ARID1B, AGT, DPP7, PPP1R12B, PCNX1, MYG1, ZNF281, KANK3, ALG5, PIGT, COQ4, SLC29A3, SIN3A, IPO9, ACADSB, IGSF8, CNOT1, SCRN3, MET, CDK9, ITPA, BIRC6, GLDC, SMAD5, EPM2AIP1, BMPR2, ARFRP1, CHAF1A, TSFM, NBL1, ZNF317, ZBTB38, SEL1L, METTL25B, CSPP1, FERMT3, PAQR9, SMAD6, MPP3, POLK, RGS2, SMC6, XRN2, TAF2, SERPING1, ATP6AP2, BTG2, TGFB1, FAM110D, TRIP10, ADA, NUP153, GAB1, ABL2, NPDC1, RTN3, VASP, ITIH4, CAPG, TCF7L1, SPI1, RALY, RTN2, ANKRD52, RASL11B, PIKFYVE, SLC16A3, NSD1, UACA, ARID5A, AP5M1, SLC35B4, SYDE1, HJV, EDEM1, FBXL12, TSPAN15, TMEM131, PWWP2A, SETDB1, FCHSD2, CARD19, TFEB, HMOX1, TSG101, ZNF180, PSMD13, POLR3GL, RILPL1, NSD3, KLB, GHR, CHD6, KMT2C, OXA1L, RCSD1, CIB1, SHPRH, DBNDD2, TSLIG3C, GNE, PHKB, MUS81, ATOSA, UBR3, PEA15, BOC, UBE4A, ITGB1BP1, GADD45B, ERF, METTL5, RETSAT, CHTOP, NOB1, ADPRS, GLRX, UBR4, P3H4, VIPR2, ARHGAP24, LRPPRC, NEK9, LCP1, DCLRE1A, RGS19, PRP4K, PBRM1, PDRG1, SLC44A2, RMDN1, KLF12, ABCA1, WAS, CACUL1, GPAM, ZSWIM3, AFF1, MYDGF, SH2D3C, FKTN, FAT1, RHEB, NLE1, ZNF236, RASSF1, AVEN, ASCC3, HEATR3, MED15, LMAN1, DYNC2I2, TSLIG3B, NUBP2, ERCC1, IL1RN, MYBL2, INTS11, SBNO1, UXT, BIN2, PARG, TXNDC17, TINAGL1, APIP, GBA2, CCDC59, IL34, ABCG5, MTMR4, YBX3, ELP1, ANKRD13C, PTPRJ, SLC20A2, ERCC6, VWA8, LY86, THY1, BAZ1B, PUS10, RNF217, SETX, NCAPH, NOTCH2, IL1R2, RBM26, ZRANB1, RNF169, ITCH, LRIG3, MED13, SYP, RIPOR3, EMD, TUT4, GLB1, SLC30A9, XPNPEP3, AMMECR1L, SHFL, GALNT6, EMP3, ARHGAP42, SNX13, RABAC1, LRCH3, HSD17B1, PES1, ASH1L, MRPS6, MLLT10, ING1, MAF1, RASD1, ATF7IP, SPATS2L, ZFAT, REPS2, APOBR, CPT1C, TNRC6B, WWP1, PHF19, F10, MLH3, GTF3C4, CDK12, FBXO45, EFEMP2, ONECUT1, LRRC40, FCER1G, CHAC2, SOX5, SF3A2, KIAA1755, SETD5, TFB1M, DCAF1, SNX29, PCDH1, TSC1, DNASE2, GPHN, REEP3, PRR14L, CD3E, SFMBT1, UBE3C, CGNL1, TMEM126B, SPG11, NDUFS4, PPP1R9B, KLHL5, METTL1, RIC1, LRWD1, RSRC1, KMT2D, MTX1, CDADC1, PMM1, THADA, ZFHX3, TAF11, MYO1E, AOPEP, KAZALD1, DYNC2H1, TMEM245, ITGB7, ENOX2, IFTAP, SAV1, DDX55, MRPL24, ADM, NUP205, HERC1, CGREF1, POLR1A, ETNK1, SCNM1, MAP3K13, OSGEPL1, ARHGAP35, ZBTB44, HNRNPD, SNRPB, ANKRD29, HIPK2, PDLIM4, CENPV, HPS3, PIK3CD, HYCC2, EXPH5, PSTPIP1, LMTK2, JADE1, MEGF6, KLHL11, ARPC5L, FHOD1, FGD2, LRIG1, CDK13, ZNF407, CHD8, LDHD, HDAC7, GMIP, FAM13B, MAP3K4, JUNB

Column: 12864_2023_9111_MOESM1_ESM.xlsx-S3_Table-Table_S3_Normalized_expression_levels_of_shared_125_DEGs_in_pancreas_samples_of_both_panda_species
Genes (118): IGSF11, JMJD4, UNC13D, ALKBH4, PRR5, SMAP2, MTX1, DMAC2L, CNOT8, TBC1D4, CHTF18, SEPTIN9, BCL7C, OSBPL5, KBTBD3, HFE, TBC1D8, HNRNPM, PXMP2, PLEK2, TBL3, DDB2, UBLCP1, DEAF1, ASS1, FUT1, CILP, PPP1R1B, CERKL, OMA1, SLC2A8, KCTD1, SLC12A8, AOPEP, TMEM37, CAND1, FOXK1, FKTN, RNF217, ING1, PNPLA7, DUSP5, FRMD4A, PFAS, BSPRY, TERF1, PQBP1, POC1A, SRPX2, ADM, TNS2, REEP2, ANAPC11, TBC1D16, GNL3L, TMEM204, PHTF2, CASTOR2, KIF2A, CFAP36, PARG, SIVA1, ZNF444, SERPINI1, ALDH2, ANKRD50, PSMD3, SNRPB, ABI3BP, CFAP410, UBXN6, LFNG, XAB2, TXNIP, SPTB, COQ8A, CRTC2, GALNT12, NUDT18, LHPP, NCAPH2, MAPK12, SDE2, MDFIC, MMAB, SIGIRR, PNPT1, EXOC3, NQO2, STK17B, YBX3, PHLDB3, NLE1, B4GALT3, SYT17, MAPK13, PIK3C2G, RAB43, COPS7A, PRAG1, TARBP2, OXA1L, FSD2, PPM1M, FBXL15, MYG1, DIS3L2, CTU2, ADPRM, TPST2, INTS11, LRWD1, EBPL, SUCO, IGFBP3, ASPG, NAPA, PES1

Column: 12864_2023_9111_MOESM1_ESM.xlsx-S8_Table-Unnamed_3
Genes (23): FUT1, SLC12A8, PNPT1, KIF2A, TMEM204, PLEK2, LFNG, NUDT18, DDB2, CAND1, TPST2, ANKRD50, REEP2, STK17B, MDFIC, SRPX2, OMA1, FKTN, AOPEP, COPS7A, CILP, PARG, CNOT8

Column: 12864_2023_9111_MOESM1_ESM.xlsx-S12_Table-Table_S12_Transcription_factors_of_shared_down-regulated_DEGs_in_both_panda_species
Genes (7): MED13, GPAM, AASS, ABCG5, COQ4, ABCA1, PIK3CD

Column: 12864_2023_9111_MOESM1_ESM.xlsx-S19_Table-Table_S19_The_primer_of_RT-qPCR
Genes (5): OXA1L, LHPP, SLC2A8, DMAC2L, COQ8A
